Gene lists read by software from the paper's tables and supplementary files (Rummagene). Names were converted to human gene symbols, whatever the organism studied; row order is not kept.

Genes (6): MMP3 RPLP0 MMP1 IL6 PRG4 ACAN
Column: fbioe-09-787020.nxml--Gene
Caption: City, CA, USA. The primer and probe sequences of tested genes are listed in **Table 2**  Oligonucleotide primers and probes used for qPCRRPLP0Reverse primer (5′→3′)Probe (5′FAM/3′TAMRA)COL2COL10ACANPRG4MMP1MMP3IL-6IL-8

Paper: PMC8724558
